Paper: PMC544571
Source: Rummagene, which extracts columns of genes from supplementary tables. Genes are given as human symbols even where the study used another organism, and not in the table's order.

Column: 1476-4598-3-35.nxml--Gene_symbol
Caption: From the list generated by matched analysis, we used **1**  The top 27 unique genes with highest signal-to-noise ratiosATP1B1TP53CYP26A1SYCP2IGFBP3CPOXMAGEA1H1F0MAGEA12*FLJ20477P2RY5DKFZp586G0123EPB41L3DKFZP586A0522CSADBRIP1MYCPDCD4TAF6LABCA12ZNF198NOTCH2TncRNACLK1POGZ
Genes (21): ABCA12, ATP1B1, BRIP1, CLK1, CPOX, CSAD, CYP26A1, EPB41L3, H1-0, IGFBP3, LPAR6, MAGEA1, MAGEA12, MYC, NOTCH2, PDCD4, POGZ, SYCP2, TAF6L, TP53, ZMYM2
